Paper: PMC6883077 (part 5 of 10)
Source: Rummagene, which extracts columns of genes from supplementary tables. Genes are given as human symbols even where the study used another organism, and not in the table's order.

Column: 41467_2019_12713_MOESM6_ESM.xlsx-flat_sets_of_top_genes-Unnamed_36
Caption: GE dataset of human DLBCL samples available at time of this analysis with 498 patients**3**  Supplementary Data 3
Genes (1909): AAK1, AAMDC, AARSD1, AASS, ABCB6, ABCD1, ABCF1, ABHD6, ABITRAM, ABRAXAS1, ABTB1, ABTB2, ACACA, ACO1, ACOT6, ACOT7, ACOT8, ACSL1, ACSL3, ACTL6B, ACTN1, ADAM12, ADAM15, ADAM28, ADAMTS12, ADAMTS6, ADAMTS7, ADAMTSL1, ADAT1, ADD1, ADD2, ADGRE2, ADH5, ADIG, ADK, ADM, AFF4, AFG3L2, AGA, AGAP3, AGFG1, AGO2, AGO4, AHI1, AHNAK, AIMP2, AKIP1, AKT3, ALDH18A1, ALDOA, ALG12, ALG13, ALS2, AMACR, AMOTL1, ANAPC11, ANAPC4, ANAPC5, ANKRD12, ANKRD13C, ANKRD16, ANKRD23, ANKRD28, ANKRD30B, ANKRD37, ANKRD49, ANKRD52, ANLN, ANXA7, AP1S2, AP2A1, AP2A2, AP2S1, AP3D1, AP3S2, APC, APH1B, APLP2, APOBEC3A, APPBP2, APTX, AQP4, ARFGEF3, ARHGAP21, ARHGAP23, ARHGAP27, ARHGAP31, ARHGAP32, ARHGAP33, ARHGAP35, ARHGAP42, ARHGEF11, ARHGEF12, ARHGEF2, ARHGEF40, ARID1B, ARID2, ARIH1, ARIH2, ARK2N, ARL14EP, ARL15, ARL2, ARL6, ARMC1, ARMC10, ARMC9, ARMCX3, ARX, ASAH1, ASB15, ASB2, ASMT, ASXL1, ATAD3B, ATCAY, ATF2, ATG10, ATG4D, ATL3, ATP11C, ATP12A, ATP2A1, ATP5F1C, ATP5PO, ATP6V1D, ATP9A, AURKA, AUTS2, AVPR1A, AZI2, AZIN1, B3GAT3, B4GALT1, B4GALT5, B9D1, BACH1, BAG1, BAG2, BANP, BASP1, BBLN, BBOF1, BBS4, BBX, BCAP31, BCL2L1, BCL2L12, BCL6B, BCORL1, BCR, BEGAIN, BEND7, BHLHE41, BID, BLOC1S5, BMPR1A, BMPR1B, BNIP1, BOC, BOLA2, BPNT2, BRD9, BSND, BTBD9, BTN3A3, C10orf67, C11orf58, C15orf40, C18orf54, C19orf12, C1orf105, C1orf50, C21orf58, C3orf38, C4orf46, C5orf24, C6orf118, C7orf33, C8orf74, C8orf82, CAAP1, CACNA1A, CACNA2D3, CACNG4, CACTIN, CALML3, CALML5, CALR, CAMK2N2, CAMK4, CAMSAP1, CAND1, CAPN1, CAPRIN1, CARM1, CARS1, CASKIN1, CASZ1, CAT, CATSPER2, CATSPER3, CATSPERT, CAV3, CBX2, CCDC112, CCDC116, CCDC124, CCDC14, CCDC15, CCDC152, CCDC178, CCDC197, CCDC22, CCDC27, CCDC59, CCDC82, CCDC85C, CCDC86, CCHCR1, CCL17, CCL24, CCL27, CCNF, CCNK, CCT6A, CCT8, CD19, CD276, CD300LG, CD40, CD81, CD99L2, CDC23, CDC27, CDCP1, CDHR5, CDK12, CDK2AP1, CDKL5, CDKN1B, CDKN2A, CDS2, CDYL, CECR2, CELF1, CENPI, CENPL, CEP126, CEP250, CEP290, CEP57L1, CEP72, CEP78, CETN2, CFAP251, CFAP263, CFAP36, CFDP1, CGAS, CHCHD3, CHCHD6, CHD4, CHD5, CHD6, CHD9, CHI3L1, CHID1, CHML, CHMP1B, CHMP4B, CHORDC1, CHRD, CHRM1, CHRNE, CHST3, CHSY3, CIAPIN1, CIB3, CIBAR1, CIDEC, CIP2A, CISD2, CKAP5, CLASP2, CLC, CLCN7, CLDN18, CLDN7, CLEC4G, CLIP2, CLIP4, CLK4, CLMB, CLNS1A, CMA1, CMBL, CMC4, CMTR1, CNNM2, CNOT4, CNOT8, CNR1, CNTN2, CNTNAP4, COA3, COBLL1, COL11A1, COL15A1, COL4A6, COL5A1, COL5A2, COL5A3, COMMD2, COMMD5, COMMD8, COMT, COMTD1, COPB1, COPS8, COPS9, COQ7, COX15, CPA6, CPAP, CPLANE1, CPLANE2, CPNE7, CRAMP1, CRCP, CRLF1, CRTAP, CRX, CRYBG3, CRYZL1, CSAG3, CSE1L, CSGALNACT2, CSNK1A1, CSNK1G2, CSNK1G3, CSNK2A1, CSTF2, CSTF3, CTAG1B, CTBP1, CTH, CTSB, CTXN3, CUL2, CUL4A, CUL4B, CUL5, CWF19L1, CX3CL1, CXCL2, CYP19A1, CYP1A2, CYP2B6, CYP2R1, CYP2W1, CYSTM1, CYTH2, D2HGDH, DAB2IP, DACH1, DAPP1, DAXX, DBT, DCAF15, DCHS1, DCLRE1B, DCLRE1C, DCTD, DCTN3, DCTN4, DCTN5, DCUN1D5, DDB1, DDIT3, DDRGK1, DDX23, DDX47, DDX49, DDX50, DEDD2, DENND10, DENND3, DENND4C, DENND5A, DENR, DERL1, DERL3, DESI1, DGCR8, DGKE, DGKQ, DHCR7, DHRS7, DHTKD1, DHX29, DHX30, DHX32, DIP2A, DIS3L2, DLG3, DMP1, DNAAF4, DNAI4, DNAJA1, DNAJB1, DNAJB12, DNAJB4, DNAJC21, DNAJC25, DNAJC3, DNAJC4, DNAJC5B, DNAL1, DNHD1, DNPH1, DNTTIP1, DOCK6, DOCK9, DOP1B, DORIP1, DPP3, DPP9, DPT, DRICH1, DROSHA, DSN1, DST, DUSP22, DUSP9, DXO, DYNC1H1, DYNC1LI2, DYNLL1, DYNLT3, DYRK2, E2F8, EAF1, EARS2, EBAG9, EBF1, EBPL, ECPAS, EDEM2, EDNRA, EEA1, EEF1A1, EEF1AKMT2, EEF1G, EEIG1, EEPD1, EFCAB6, EFHD2, EFTUD2, EHBP1, EHD4, EI24, EIF1AD, EIF1AX, EIF2A, EIF2S2, EIF2S3, EIF3F, EIF3M, EIF4EBP2, EIF5A2, ELF4, ELL3, ELOC, ELOVL2, ELOVL5, ELP1, ELP4, EME2, EMILIN3, EMSY, ENOX2, ENTPD6, ENTREP3, EOLA1, EOLA2, EPB41, EPB41L4B, EPG5, EPHA10, EPHA3, EPHA7, EPHB3, EPOR, EPS8L1, ERCC1, ERG28, ERGIC3, ERI2, ERICH1, ERLEC1, ERVW-1, ESD, ESF1, ESS2, EXOSC7, EZR, F12, F2R, F8A1, FABP7, FADD, FADS1, FADS3, FAF1, FAHD2B, FAM114A1, FAM133A, FAM161A, FAM171B, FAM199X, FAM234A, FAM3D, FAM53C, FAM76B, FAN1, FANCF, FANCG, FARS2, FBXL5, FBXO3, FBXO32, FBXO41, FBXW2, FCN2, FDFT1, FDX1, FEM1C, FER, FES, FEZF2, FGF18, FGF21, FHIP2B, FKBP11, FKBP1A, FKBP9, FLI1, FMR1, FN1, FNBP4, FNDC3A, FNDC3B, FNIP1, FNIP2, FOXC1, FOXH1, FOXP4, FRA10AC1, FRMD8, FRYL, FSD1, FZD6, G3BP2, GAB1, GALK1, GALNT2, GAMT, GAN, GAPVD1, GART, GAS2L3, GASK1B, GATD1, GATD3, GBP1, GBX2, GCLC, GDAP1, GFAP, GFM1, GGCX, GGT1, GGT5, GIPC1, GJA4, GJA5, GLA, GLB1, GLDC, GLDN, GLI2, GLO1, GLOD5, GLRA1, GLT1D1, GLUL, GNA12, GNA13, GNAI1, GNB4, GNL1, GNL3, GNL3L, GOLGA5, GOLIM4, GOLM2, GOLT1B, GPBP1, GPCPD1, GPER1, GPHA2, GPR161, GPR17, GPR27, GPR31, GPR63, GPR82, GPSM1, GRAMD1A, GRB14, GRB2, GREM2, GRID1, GRINA, GRK5, GRM4, GRP, GSPT1, GSR, GSTO1, GTF2H1, GTF2H2, GTF3C1, GTPBP4, GTPBP8, GTSE1, GUCA2A, GUK1, GZF1, H1-7, H2AC13, H2AJ, H2BW2, H3C1, H3C10, HACD3, HAGHL, HAPLN1, HAPSTR1, HAUS2, HAUS3, HBB, HBE1, HBG1, HBQ1, HCFC1R1, HCN1, HDAC7, HDGFL3, HDLBP, HEMK2, HERC1, HERPUD2, HEY1, HEYL, HFE, HGH1, HGS, HIC2, HIGD1A, HIGD2A, HIKESHI, HILPDA, HIPK2, HIPK3, HIRIP3, HIVEP1, HLA-DMB, HLA-DPA1, HLA-DQB1, HLA-DRB1, HLCS, HMGB3, HMGCS1, HNRNPD, HNRNPH2, HOXD4, HPS1, HR, HS3ST1, HS3ST2, HSCB, HSD17B12, HSF1, HSF2BP, HSPA14, HSPA1A, HSPA4, HSPA5, HSPA8, HTATIP2, HTR7, HYLS1, ICAM1, ICE2, ID2, IDH3A, IFI27, IFI6, IFIH1, IFITM1, IFITM10, IFNGR2, IFRD1, IFT20, IFT25, IFT57, IGF2BP3, IGFBP5, IGSF1, IGSF3, IGSF8, IL21R, IL31RA, IL33R, IL4, IL6R, ILDR1, ILRUN, INHBA, INPP5F, INPPL1, INSIG1, INSL3, INSR, INTS11, INTS5, INTS9, IPO7, IQCK, IQSEC1, IQUB, IRAK1, IRAK2, IRF2BP2, IRF5, IRGQ, IRS4, ISCA1, ISCU, ISOC2, IST1, ISYNA1, ITGB5, ITPA, ITPRIPL2, IYD, JADE2, JMJD6, JRKL, KANK2, KANSL1, KARS1, KAZALD1, KAZN, KBTBD4, KBTBD7, KCNC4, KCNH1, KCNJ14, KCNJ15, KCNK9, KCNT1, KCTD11, KCTD17, KCTD9, KDELR2, KDM4B, KDM4C, KDM5B, KDM6B, KEAP1, KHDRBS1, KIAA1586, KIF23, KIF3A, KIFBP, KIRREL2, KIZ, KLC3, KLF6, KLF7, KLHL17, KLHL23, KLHL25, KLHL3, KLHL42, KLHL7, KLHL9, KLK10, KLK15, KLRD1, KMT2A, KMT2C, KMT5A, KNG1, KRABD3, KRABD4, KRAS, KREMEN1, KRT37, KRT72, KRT76, KRT9, KXD1, L2HGDH, L3MBTL1, LAD1, LAGE3, LAMA3, LAMA4, LAMP2, LAP3, LARP1, LARP6, LCE1E, LCE3D, LCN8, LCORL, LGR4, LIG4, LIMS1, LIN37, LIN7A, LIN7C, LIN9, LMAN1, LMF2, LMNTD2, LMTK2, LONRF1, LOXL2, LRCH2, LRP11, LRPAP1, LRR1, LRRC14, LRRC20, LRRC27, LRRC32, LRRC42, LRRC49, LRRC57, LRTOMT, LSM2, LTA4H, LTBP4, LTN1, LYG1, LYL1, LYPLA1, LYRM1, LYRM2, LYRM7, LYSET, LZTS1, LZTS2, MACF1, MAF, MAGED1, MAGED2, MAGED4B, MALRD1, MALSU1, MAML1, MAP1A, MAP2K5, MAP3K13, MAP3K20, MAP4, MAP7D3, MAP9, MAPK6, MAPK8, MAPK8IP3, MAPKAPK2, MAPKBP1, MAPRE3, MARCKS, MARK4, MAST1, MATN4, MBD1, MBD2, MCAM, MCM10, MCM8, MCMBP, MCRIP2, MDGA1, MED13, MED14, MED16, MED22, MED25, MED26, MED28, MEIOC, METTL14, MEX3C, MFSD2A, MGAT3, MGST3, MICAL2, MICB, MID1, MIEN1, MIER3, MIIP, MINDY1, MIOX, MIP, MIS18A, MISO1, MITF, MLF1, MLLT10, MLX, MMP11, MMP13, MNAT1, MNDA, MOCS1, MON1B, MORF4L1, MORF4L2, MOS, MPV17L2, MPZL3, MRI1, MRPL36, MRPL4, MRPL42, MRPL43, MRPL45, MRPL49, MRPL50, MRPL55, MRPL57, MRPS24, MRPS25, MRPS30, MRPS5, MRPS6, MRTFA, MSANTD4, MSL3, MSMO1, MSRA, MSRB2, MTA3, MTAP, MTDH, MTFR1, MTFR2, MTHFD2L, MTHFR, MTMR12, MTMR14, MTMR3, MTMR4, MTNAP1, MTPAP, MTRR, MTX1, MVK, MXRA5, MYB, MYBPC2, MYCBP, MYEF2, MYLIP, MYO1D, MYOZ3, N4BP1, N4BP2, NAA10, NAA15, NAA40, NAALAD2, NADK2, NAP1L4, NAP1L5, NAPRT, NAXE, NBN, NCAPH2, NCDN, NCK1, NCKAP5L, NCKIPSD, NCOA3, NCOA6, NDE1, NDFIP2, NDOR1, NDUFAB1, NDUFAF5, NDUFB10, NDUFB5, NDUFB6, NDUFB7, NDUFB8, NDUFS4, NDUFS6, NDUFS8, NECAB3, NELFCD, NELFE, NEO1, NEXMIF, NFAM1, NFATC2, NFATC2IP, NFKB2, NFYA, NIPBL, NKAPD1, NKD2, NKIRAS1, NKPD1, NKX2-1, NKX2-8, NLE1, NMD3, NMNAT1, NMT2, NOC3L, NOC4L, NOCT, NOL12, NOL3, NOL4L, NOMO1, NONO, NOTCH2, NOVA2, NPAS2, NPFFR1, NPHP3, NPM1, NPM3, NPY, NQO2, NR0B1, NR2C2AP, NR4A3, NRBP2, NSDHL, NSFL1C, NSMCE2, NSUN4, NT5C3B, NTAN1, NUCB2, NUDCD3, NUDT14, NUDT16, NUMB, NUP153, NUP155, NUP58, NUP62CL, NUS1, NUTM1, NXF2, NXPH2, NYAP1, OCIAD1, OCIAD2, ODAD2, ODF2, OFD1, OGFR, OGFRL1, OGG1, OGT, OPA3, OPN5, OR13C4, OR1C1, OR1J2, OR7E24, ORAI2, OSBPL2, OSER1, OXER1, OXR1, P2RY11, P2RY6, P3H4, P4HA1, PABPC1, PABPC1L, PABPC1L2A, PACRGL, PACSIN2, PAICS, PAK1IP1, PAK4, PAM16, PAOX, PAPOLA, PAPOLG, PAQR3, PARP6, PARVB, PARVG, PAX6, PBDC1, PBX2, PBX4, PCCB, PCGF1, PCGF5, PCM1, PCNX3, PCSK9, PDCD6, PDCD6IP, PDE2A, PDE4C, PDE7A, PDE8B, PDGFRB, PDXK, PDZD11, PDZK1IP1, PDZRN3, PECR, PEG3, PELI1, PER2, PEX11A, PEX14, PEX16, PFDN4, PFKFB4, PGAM5, PGAP2, PGM2, PGRMC2, PHAX, PHF1, PHF3, PHF7, PI15, PIGA, PIGQ, PIGT, PIGX, PIK3C2B, PIK3CB, PIK3R2, PIM2, PKD1, PKIG, PKP1, PLA2G10, PLA2G12A, PLAA, PLAAT3, PLAC1, PLAG1, PLD2, PLD6, PLEKHF2, PLK1, PLOD1, PLXNA1, PLXNA3, PMF1, PML, PNPLA2, PNPLA3, PNPO, POC1A, PODNL1, POFUT4, POLI, POLR1B, POLR1C, POLR1E, POLR2B, POLR2E, POLR2K, POLR2M, POLR3E, POMT1, PON1, POU5F1B, POU6F2, PPA1, PPARA, PPARGC1B, PPM1A, PPM1L, PPME1, PPP1CA, PPP1R13L, PPP1R16B, PPP1R1A, PPP1R35, PPP2R1B, PPP2R2A, PPP2R5D, PPP3CC, PPP4C, PPP6R1, PPP6R2, PRDM2, PRDM6, PRDX2, PRDX4, PRELID3B, PRELP, PREP, PRICKLE3, PRIM2, PRKAA1, PRKACG, PRKAR1B, PRKAR2A, PRKCA, PRKCSH, PRMT3, PRNP, PRPF6, PRPS2, PRR11, PRRG3, PSD2, PSG9, PSMA1, PSMA2, PSMD10, PSMD13, PSMD9, PSME3IP1, PSMG1, PTAR1, PTBP1, PTK6, PTOV1, PTPN14, PTPN9, PTPRA, PTRH1, PTRH2, PTS, PUDP, PUS7L, PXYLP1, PYGO1, QDPR, QSER1, R3HCC1, RAB10, RAB11FIP3, RAB28, RAB39B, RAB3A, RAB5A, RAB6A, RABIF, RABL6, RACGAP1, RAD18, RAD23A, RAD23B, RAD54B, RAD9A, RALGPS1, RAMP2, RANBP6, RANBP9, RAP1A, RASD2, RASSF8, RBBP6, RBIS, RBM12B, RBM15, RBM15B, RBM26, RBM39, RBM4, RBM41, RBM5, RBMX2, RBMXL2, RC3H2, RCHY1, RDH11, RDH13, RDX, RECK, RECQL, RECQL5, REG4, REL, REPS2, REXO2, RFFL, RGL3, RGMB, RGS10, RGS8, RHBDL3, RHEB, RHOG, RHOJ, RHOT1, RHPN1, RICTOR, RIN3, RIOX2, RIPK2, RIPOR1, RITA1, RLIM, RMC1, RNASEH2C, RNF11, RNF111, RNF114, RNF123, RNF126, RNF151, RNF169, RNF17, RNF20, RNF212, RNF41, RNF44, RNF5, RNF6, RNGTT, ROBO2, ROBO3, ROR1, RORB, RP9, RPE, RPL15, RPL21, RPL27A, RPLP2, RPN2, RPP25L, RPP30, RPP40, RPRML, RPS10, RPS27, RPS3A, RPS4X, RPS6KL1, RPUSD3, RRAS2, RREB1, RRM1, RSBN1L, RSF1, RSL1D1, RTL9, RUBCN, RUFY2, RUSC2, RWDD1, RXRA, RXYLT1, SALL1, SAMD9, SANBR, SAP30, SAR1A, SAR1B, SAT1, SATB1, SBNO1, SCAF11, SCARB1, SCD, SCFD2, SCN1A, SCN1B, SCRIB, SEC24A, SEC24C, SEC61B, SEL1L3, SELE, SELENOK, SELENOO, SEMA3B, SEMA4F, SEPHS2, SERGEF, SERINC3, SERINC5, SERP1, SERPINA5, SERPINB9, SERPING1, SESN3, SETX, SEZ6L, SF3A2, SFN, SFT2D3, SFTPB, SFXN1, SH3BP4, SH3GL1, SH3GL3, SH3GLB2, SHANK2, SHANK3, SHB, SHC2, SHKBP1, SHQ1, SIK2, SIN3A, SIRAL1, SIRPA, SIRT1, SIRT5, SIRT7, SKIC2, SKIC8, SKP2, SLC10A3, SLC11A1, SLC13A4, SLC15A1, SLC19A1, SLC22A3, SLC22A31, SLC23A2, SLC24A2, SLC25A16, SLC25A34, SLC25A38, SLC25A46, SLC29A2, SLC2A1, SLC2A3, SLC30A7, SLC35A2, SLC35D4, SLC35F6, SLC36A4, SLC37A1, SLC38A2, SLC49A3, SLC4A11, SLC5A2, SLC5A3, SLC5A7, SLC6A6, SLC71A2, SLC7A7, SLC9A1, SLCO5A1, SLFN5, SLIT1, SLX4, SMAD6, SMARCA4, SMARCC1, SMC5, SMCO4, SMG1, SMG9, SMIM11, SMIM13, SMIM15, SMPD3, SMU1, SNAPC1, SNAPC3, SNORC, SNRNP48, SNU13, SNW1, SNX3, SOBP, SOD1, SOX1, SOX11, SOX3, SOX4, SPACDR, SPAG16, SPAG9, SPATA2, SPATA21, SPATA24, SPATA25, SPECC1L, SPINDOC, SPIRE1, SPPL2B, SPPL2C, SPSB1, SPTLC1, SPTY2D1, SQLE, SRC, SREBF1, SRGAP2, SRPK1, SRPK2, SRPRB, SRSF9, SSBP2, SSR1, SSTR3, SSX1, SSX2, SSX3, SSX4, ST13, ST18, ST3GAL6, ST6GAL1, ST6GALNAC4, ST6GALNAC5, STAMBP, STAP2, STARD10, STARD4, STAU1, STC1, STEAP3, STEEP1, STH, STIP1, STK10, STK26, STK33, STK4, STK40, STMN3, STPG3, STRBP, STX4, STXBP3, STYX, SUGP1, SUGT1, SULF1, SUN5, SUPV3L1, SVBP, SVIP, SWAP70, SYAP1, SYN1, SYS1, TACO1, TACR2, TACSTD2, TAF10, TAF13, TAF1B, TAF1C, TAF9B, TAL1, TAMM41, TANC1, TAPBPL, TASP1, TBC1D24, TBCC, TBCD, TBCE, TCF12, TCF3, TCL1B, TCTN2, TDRD12, TEAD4, TEDC2, TEKT5, TEN1, TERF1, TEX19, TFAP2C, TFEB, TFG, TFRC, TGFB2, TGFBR1, TGM7, TGS1, THAP2, THAP6, THG1L, THOC2, THOC6, THUMPD3, THYN1, TICRR, TIGD1, TIGD7, TIMM10, TIMM23, TIMM8A, TIMM9, TKT, TLCD4, TLE6, TLK2, TLN2, TLR8, TMA7, TMC7, TMCC3, TMED7, TMEM128, TMEM14C, TMEM235, TMEM250, TMEM266, TMEM33, TMEM38A, TMEM42, TMEM50B, TMEM51, TMEM65, TMEM67, TMEM68, TMEM72, TMEM80, TMEM97, TMF1, TMOD3, TMT1A, TMTC3, TMX1, TNFRSF10A, TNFRSF10C, TNFRSF13C, TNFRSF17, TNFRSF18, TNFRSF25, TNPO1, TNRC6B, TOMM70, TOX4, TP53AIP1, TP63, TPCN1, TPCN2, TPM4, TPP1, TPSAB1, TPX2, TRA2A, TRABD, TRAK2, TRIB1, TRIB3, TRIM24, TRIM26, TRIM35, TRIM44, TRIM5, TRIM54, TRIO, TRMT1, TRMT2A, TRPC4, TRPC6, TRPM7, TRPV4, TSHZ2, TSKU, TSPAN5, TSPAN9, TSPYL1, TSPYL4, TSSC4, TTC16, TTC22, TTC28, TTC39B, TTC8, TTC9C, TUBGCP5, TUFM, TUFT1, TULP3, TULP4, TXLNG, TXN, TYSND1, UACA, UBA3, UBA6, UBAP1, UBAP2, UBE2A, UBE2B, UBE2D2, UBE2R2, UBE2U, UBE2Z, UBFD1, UBL4A, UBP1, UBQLN4, UCHL3, UCK1, UCMA, UCN2, UEVLD, UFD1, UFL1, UFM1, UGGT2, UGP2, ULBP3, UNC50, UNC5A, UPF1, UQCC3, UQCC5, UQCR11, UQCRB, USP11, USP12, USP22, USP25, USP28, USP3, USP30, USP31, USP34, USP4, USP47, USP6, USP7, USP9X, UTP14A, UTP14C, UTP23, VANGL1, VAPA, VASH1, VASN, VAX2, VCP, VDAC2, VDAC3, VMA21, VN1R5, VPS13A, VWA1, WAC, WAPL, WASHC2A, WASHC2C, WDPCP, WDR3, WDR4, WDR46, WDR5B, WDR72, WEE1, WFDC10A, WFDC13, WIPI1, WIPI2, WIZ, WNK1, WRAP53, WRNIP1, WTIP, WWP2, XAF1, XBP1, XIAP, XKR8, XPA, XPO1, XPO5, XRCC4, XTBD1, XYLB, YARS2, YEATS2, YIPF2, YIPF5, YME1L1, ZBED11, ZBTB17, ZBTB26, ZBTB3, ZBTB35, ZBTB5, ZBTB7C, ZBTB8B, ZC2HC1A, ZC3H14, ZC3H3, ZC3H7A, ZC3H7B, ZC3HAV1, ZCCHC10, ZCRB1, ZDHHC24, ZDHHC9, ZEB1, ZFAND1, ZFHX3, ZFP1, ZFP36L1, ZFP42, ZFP64, ZFP90, ZFR, ZFX, ZFYVE1, ZFYVE16, ZGPAT, ZMPSTE24, ZNF117, ZNF14, ZNF160, ZNF174, ZNF177, ZNF207, ZNF250, ZNF253, ZNF254, ZNF267, ZNF275, ZNF286A, ZNF320, ZNF324B, ZNF331, ZNF337, ZNF343, ZNF367, ZNF395, ZNF396, ZNF416, ZNF43, ZNF430, ZNF440, ZNF500, ZNF506, ZNF532, ZNF564, ZNF569, ZNF573, ZNF585A, ZNF587, ZNF605, ZNF610, ZNF611, ZNF622, ZNF626, ZNF628, ZNF638, ZNF639, ZNF668, ZNF675, ZNF682, ZNF695, ZNF701, ZNF706, ZNF717, ZNF746, ZNF747, ZNF75A, ZNF764, ZNF768, ZNF775, ZNF777, ZNF782, ZNF789, ZNF800, ZNF816, ZNF835, ZNF85, ZNF883, ZNF91, ZNF92, ZNF93, ZNHIT2, ZPR1, ZSCAN10, ZSWIM1

Column: 41467_2019_12713_MOESM6_ESM.xlsx-flat_sets_of_top_genes-Unnamed_38
Caption: GE dataset of human DLBCL samples available at time of this analysis with 498 patients**3**  Supplementary Data 3
Genes (59): ASB13, BCAR3, BCL6, BPNT1, BRWD1, C12orf76, CCNB2, CFAP20DC, CREM, DDI1, DNAI7, DNAJC10, DNASE1, EAF2, EHD3, ELL3, FGD6, HACD2, HOXA3, HS2ST1, HSD17B12, IGSF10, KANK1, KATNAL1, KLF12, KLHL24, KLHL6, LDHAL6B, LPP, MNS1, MOB1B, MTF2, MYBL1, NIBAN1, NLK, PAG1, PDGFD, PDIA3, PIK3CG, PTK2, RAPGEF5, RGS13, RRAS2, SAMD12, SEMA4A, SERPINA9, SH3KBP1, SORL1, SPON1, SPRED2, STS, SYNE2, TASOR2, TERF2IP, TEX9, TOX, VEZT, ZNF608, ZPBP2

Column: 41467_2019_12713_MOESM6_ESM.xlsx-flat_sets_of_top_genes-Unnamed_39
Caption: GE dataset of human DLBCL samples available at time of this analysis with 498 patients**3**  Supplementary Data 3
Genes (10): H2AC13, H2AC15, H2AC17, H2AC6, H2BC12, H2BC21, H2BC5, H3C10, H4C9, OR2B2

Column: 41467_2019_12713_MOESM6_ESM.xlsx-flat_sets_of_top_genes-Unnamed_40
Caption: GE dataset of human DLBCL samples available at time of this analysis with 498 patients**3**  Supplementary Data 3
Genes (251): ABCA1, ACOD1, ADA2, ADAP2, ADGRE1, ADGRE2, ADORA3, AIF1, ALDH1A1, ANKRD22, AOAH, AP1S2, APOL2, APOL4, APOL6, ARRB1, ARRB2, ASCL2, ATP6V0C, AXL, BACH1, BATF2, BLVRB, BRI3, C1QA, C1QB, C1QC, C1orf162, C2, C3AR1, C4A, C5orf58, CALCOCO2, CALHM6, CANX, CASP4, CASP5, CCL18, CCL3, CCR1, CD14, CD163, CD209, CD244, CD300A, CD302, CD3G, CD68, CD8B, CEBPD, CERS6, CFD, CLEC12A, CLEC7A, CLIP4, CMKLR1, CNTLN, CPM, CPVL, CREG1, CRTAM, CSF3R, CST3, CTSB, CTSC, CTSL, CTSS, CXCL12, CXCR6, CYFIP1, DAB2, DAPK1, DOCK4, DOCK5, DOK2, DPYD, DRAM1, DTHD1, DYSF, EIF4E3, EOMES, EPB41L3, F2R, FAM20A, FCER1G, FCGR1A, FCGR2A, FCGR2C, FCGR3A, FCGR3B, FGD4, FGL2, FOLR2, FPR1, FRMD3, FRMD4B, FTL, FYB1, GALC, GALM, GBP1, GBP2, GBP5, GCH1, GCLC, GCNT1, GGTA1, GIMAP1, GIMAP4, GIMAP5, GIMAP6, GLUL, GNB4, GNG10, GNS, GPBAR1, GPR155, GPR171, GPR65, GPX1, GRIN3A, GZMH, HAVCR2, HNMT, HSD11B1, HSPA6, IDH1, IFI30, IGF2R, INPP4B, IQGAP2, IRF1, KCNJ10, KCNJ2, KLF3, KLRD1, KLRG1, LACTB, LAIR1, LGMN, LILRA1, LILRA2, LILRA3, LILRB1, LILRB2, LILRB3, LILRB4, LILRB5, LIPA, LPCAT2, LST1, MAFB, MCTP1, ME1, MEGF9, MFSD1, MGST2, MNDA, MPEG1, MRC1, MS4A14, MS4A4A, MS4A6A, MS4A7, MSR1, MT1E, MT1F, MT1G, MT1X, MYO1F, MYOF, NACC2, NKG7, NLRC4, NRP1, P2RY6, PDXK, PHACTR2, PILRA, PLAAT4, PLD3, PLTP, PLXDC2, PPP2R2B, PREX1, PRF1, PRUNE2, PSMC3IP, PSTPIP2, PTPRJ, PYGL, QKI, RAP2B, RAPGEF2, RGS18, RHOU, RNASE2, RNF130, S100A8, S100A9, SAMD3, SAMHD1, SASH1, SAT1, SCARB2, SDC3, SDCBP, SECTM1, SERPINA1, SERPING1, SFXN3, SHTN1, SIDT2, SIGLEC1, SIGLEC16, SIGLEC7, SIRPB1, SLAMF7, SLC11A2, SLC25A30, SLC30A1, SLC31A2, SLC40A1, SLC46A1, SLC7A7, SLC8A1, SLCO2B1, SMN1, SMPDL3A, SORT1, SPATA13, SPIDR, STOM, STON2, TARP, TBX21, THEMIS, TLR2, TLR4, TLR8, TMEM144, TMEM37, TMT1B, TNFRSF1A, TNFSF10, TYROBP, UBE2F, VAMP5, VSIG4, WDFY3, WSB1

Column: 41467_2019_12713_MOESM6_ESM.xlsx-flat_sets_of_top_genes-Unnamed_41
Caption: GE dataset of human DLBCL samples available at time of this analysis with 498 patients**3**  Supplementary Data 3
Genes (23): ADAM12, AFF2, BCL11A, CD22, CD44, CD79A, CPNE5, CR2, CSTA, FADS3, HBA1, HBB, LAMC2, LAMP3, LTA, LTB, NT5DC4, PDPN, PMEPA1, SIGLEC15, TCF4, TLR10, TMEM163

Column: 41467_2019_12713_MOESM6_ESM.xlsx-flat_sets_of_top_genes-Unnamed_42
Caption: GE dataset of human DLBCL samples available at time of this analysis with 498 patients**3**  Supplementary Data 3
Genes (41): ADAM9, ANKRD17, CDCA7, CDHR3, CDKL1, CHN2, CHST2, CKAP4, CSPP1, FOXC1, FST, GADD45A, HEY2, HLTF, HSP90B1, IRF4, IVNS1ABP, KIF21A, KLHL42, MAP9, MPP7, MRPS6, MTDH, PHLDA1, RASSF6, REXO2, RIMKLB, RIOX2, RPL22, RUNX1T1, SLC2A5, SNTB1, STIM2, THSD7A, TMEM100, TMEM107, TNFRSF21, TTLL5, USP46, ZC3HAV1L, ZNF639

Column: 41467_2019_12713_MOESM6_ESM.xlsx-flat_sets_of_top_genes-Unnamed_43
Caption: GE dataset of human DLBCL samples available at time of this analysis with 498 patients**3**  Supplementary Data 3
Genes (22): ACSF3, ADAM12, ANK1, ATP6V0E1, BCL2L11, CBFA2T3, CD86, CYB561A3, DPT, FOXN3, FYN, HLA-DPA1, IFFO2, IL4R, LILRA4, NFATC1, PRAG1, SLC1A4, SNN, SNX8, TMC6, TMC8

Column: 41467_2019_12713_MOESM6_ESM.xlsx-flat_sets_of_top_genes-Unnamed_44
Caption: GE dataset of human DLBCL samples available at time of this analysis with 498 patients**3**  Supplementary Data 3
Genes (81): ACACB, ADH1B, ADIPOQ, ADIRF, AKR1C1, AKR1C2, AOC3, APOD, ARHGAP6, ASPA, C7, CAV1, CD209, CD300LG, CD36, CDO1, CFD, CHRDL1, CLDN5, CLSTN2, CRYAB, CTIF, CXCL12, DCN, DLC1, ELN, F13A1, FABP4, FHL1, FRMD4A, FZD4, GHR, GNAI1, GPX3, HSPB6, IGFBP6, ITGA7, KLF2, LHFPL6, LIFR, LMOD1, LPL, LYVE1, MAOA, MGST1, MYH11, NOVA2, NPR1, OSR1, PALM, PALMD, PCOLCE2, PDK4, PLA2G2A, PLIN1, PLTP, PLXNA4, PPP1R1A, PTX3, RBP7, RBPMS, RERG, RHOB, RIPOR3, RNASE1, SEMA3G, SIGLEC1, SLC19A3, SORBS1, SPARCL1, SRPX, STEAP4, SVEP1, SYNPO2, TBC1D16, TFPI, THRSP, TNS1, TNS2, TXNIP, ZFP36

Column: 41467_2019_12713_MOESM6_ESM.xlsx-flat_sets_of_top_genes-Unnamed_45
Caption: GE dataset of human DLBCL samples available at time of this analysis with 498 patients**3**  Supplementary Data 3
Genes (8): ASCL2, FN1, HBA1, HBB, PLAU, POSTN, STAT1, SULF1

Column: 41467_2019_12713_MOESM6_ESM.xlsx-flat_sets_of_top_genes-Unnamed_46
Caption: GE dataset of human DLBCL samples available at time of this analysis with 498 patients**3**  Supplementary Data 3
Genes (79): ADAM29, ANGPTL1, ANKZF1, ARHGAP25, ARID5B, BANK1, BRD2, BTG2, BTN1A1, C1QB, CD19, CD1C, CD22, CD52, CD72, CD74, CD79A, CD79B, CHD7, CLEC2D, DDX11, DNAJC14, DOCK8, DTX1, ERP29, ETS1, FAM53B, FBXW7, FCRL1, FCRL2, FCRL3, FCRL5, H2AC13, HIP1R, HLA-DMA, HLA-DQB1, HLA-DRA, HLA-DRB1, HRK, ICAM3, IKZF3, IL10RA, IL16, IQSEC1, KIAA0040, LAPTM5, LHPP, LPCAT1, MDM4, MED13, MEF2A, NBPF14, ORAI2, PAX5, PCDH9, POU2F2, PRDM15, PRDM2, PRRC2C, PSMB4, PXK, RALGPS2, RASGRP2, RCSD1, RESF1, RHOH, SAMD9L, SASH3, SEL1L3, SELENOO, SLC44A2, SRRM2, SSR2, SYNE2, TCF3, TFEB, TP53INP1, UHMK1, ZNF287

Column: 41467_2019_12713_MOESM6_ESM.xlsx-flat_sets_of_top_genes-Unnamed_47
Caption: GE dataset of human DLBCL samples available at time of this analysis with 498 patients**3**  Supplementary Data 3
Genes (48): ACTR3, ARPC2, CHSY1, CPNE3, CSE1L, CTNNB1, DCUN1D1, EIF4E, FDFT1, GLS, GSPT1, GTPBP4, HMGN1, HNRNPD, HNRNPR, HSPD1, ITM2B, KLHL24, LACC1, LCOR, LDHA, LRRFIP1, MAPK1IP1L, MORF4L1, PBRM1, PICALM, PM20D2, QKI, RELL1, RFK, SEC23B, SERINC5, SHTN1, SINHCAF, SLC16A1, SLC25A37, SLC6A6, STRN, TRA2B, TWSG1, TXNDC17, UBE2E1, UBTD2, VAPA, VDAC3, YWHAQ, ZFAND4, ZWILCH

Column: 41467_2019_12713_MOESM6_ESM.xlsx-flat_sets_of_top_genes-Unnamed_48
Caption: GE dataset of human DLBCL samples available at time of this analysis with 498 patients**3**  Supplementary Data 3
Genes (144): ABI3BP, ACO1, ACP5, ACVR1B, ADAMDEC1, AGAP3, AK4, ALDH1A1, ALOX15B, AMPD3, APOC1, APOE, ARHGEF10L, ASAH1, BHLHE41, CAPG, CASQ1, CD84, CES1, CHI3L1, CHIT1, CHST11, CLEC4A, CLEC4E, CLIC2, COL8A2, COXFA4L3, CP, CPM, CREG1, CSTA, CSTB, CTSB, CTSK, CTSS, CTSZ, CYBB, CYP27A1, CYP27B1, CYP7B1, DCANP1, DMXL2, DNAAF9, DNAJC5B, DOCK4, DPYD, DSC2, EEF1AKMT3, FAM20C, FCHO2, FMN1, FMNL2, FNIP2, FTH1, FTL, FYB1, GASK1B, GJB2, GLA, GM2A, GNS, GPNMB, GSDME, HEBP1, HEXB, HSD11B1, HTRA4, IFNGR1, IL13RA1, IL17RA, IL18, IRAK3, ITGB2, KLHDC8B, KYNU, LACTB, LAMP2, LILRB4, LTA4H, LYZ, MITF, MMP9, MREG, NDRG1, NOTCH2, NPL, NR1H3, NRP2, NT5DC4, NUPR1, ORM1, PDE4DIP, PDPN, PLA2G2D, PLA2G7, PLPP3, PRDX1, PRXL2B, PSAP, PTAFR, PTGDS, RAB13, RAB20, RASSF4, RBM47, RTN1, S1PR3, SAMD4A, SCARA5, SCD, SDC4, SDCBP, SH3PXD2B, SIGLEC15, SLAMF8, SLC1A3, SLC31A2, SLC35E3, SLC38A6, SLC41A2, SLC7A11, SNX10, SOD2, SQSTM1, STEAP3, SULT1C2, TBC1D9, TDRD6, TFEC, TLR4, TMEM119, TMEM144, TMEM163, TNFAIP2, TNFRSF9, TNS3, TRPA1, TTC7B, TTYH2, TXN, VAT1, VNN1, ZC3H12C, ZFYVE16

Column: 41467_2019_12713_MOESM6_ESM.xlsx-flat_sets_of_top_genes-Unnamed_49
Caption: GE dataset of human DLBCL samples available at time of this analysis with 498 patients**3**  Supplementary Data 3
Genes (273): AACS, AASDHPPT, ABHD3, ACAT1, ACTL6A, ADAMTS18, ADAMTS19, ADI1, AFG2B, ALDH5A1, ALG9, ANKRD28, ANKRD34A, ANKRD9, ARIH1, ARL6IP6, ATAD1, ATG4C, ATP13A4, ATP5MK, B4GALT6, BAG5, BCAS2, BCKDHB, BCLAF1, C17orf58, CAMK2D, CAMSAP2, CAMTA1, CBFB, CCDC171, CCDC59, CD1D, CD24, CDC25A, CDC73, CDCA8, CDKN2C, CENPV, CEP20, CEP70, CEP97, CFAP119, CFAP20DC, CFAP97, CFL2, CHD9, CIP2A, CISD2, CLSPN, CNBP, CNOT2, COCH, COPS2, COXFA4, CPVL, CSTF1, CTDSPL2, CUL5, CUX1, CYP2U1, DBF4, DDX20, DEPDC1, DGKE, DHX15, DHX30, DLAT, DNAJC12, DSTN, DTX3L, ECM2, EID2, EID2B, EIF1AX, EIF4G1, EIF5A2, ELOC, ELOVL6, ELP6, ENOPH1, EPB41L5, ERAP1, ERI2, ESF1, ESYT3, EXOSC6, FAIM, FAM135A, FAM76B, FANCB, FKBP14, FOXN2, FRY, G2E3, GAPVD1, GJC1, GMCL1, GNG13, GOLIM4, GPR63, GTF2A2, HACD3, HBS1L, HMG20A, HPGDS, HSPA14, ICE2, IDH3A, IGLL1, INO80C, IQGAP3, ITPR2, KAT6B, KCNQ4, KCTD6, KHDC4, KICS2, KIF5A, KLF15, KNSTRN, LACTB2, LARP4, LARS2, LCORL, LHFPL6, LTV1, LZTS1, MAP9, MCM6, MCMBP, MCTP2, MEIOC, METAP2, METTL9, MFNG, MIB1, MIEF1, MPHOSPH9, MPLKIP, MSANTD4, MT-ND4, MYB, MZT1, NDUFA5, NEIL3, NFXL1, NIPSNAP3B, NKAPD1, NREP, NUB1, NUDT15, NUDT7, NUP160, NUP58, NUP62CL, ODF2, ORC5, OSBPL9, PARP15, PFDN4, PHACTR4, PHF14, PHF20L1, PLA2G12A, PMPCB, PNOC, POLE3, POLR1G, POLR2C, POLR3B, POU4F1, PPM1A, PPP2CB, PRELID3A, PRELID3B, PRKAR2B, PSPH, PSTK, PTEN, PTMA, PTP4A2, PTPN11, QTRT2, R3HDM1, RAB11A, RAB33B, RABGGTB, RAD51, RAP1GAP2, RBFOX2, RBM34, RBM7, RCN2, RFX3, RGS5, RHEB, RIMOC1, RLIM, RPL4, RUVBL1, SAAL1, SACM1L, SASS6, SCAMP1, SDHAF3, SELENOP, SGO1, SIGMAR1, SIKE1, SLC16A1, SLC25A33, SLC40A1, SLFNL1, SLTM, SMAD9, SMARCA5, SMC5, SNRPA1, SNRPN, SNX6, SOS1, SOX5, SP4, SPTBN1, SRSF10, SRSF11, SSB, SSX2IP, ST13, STRN3, STT3B, SUPT16H, TFB2M, TFDP2, TFG, TGDS, THSD7A, TMEM126B, TMEM135, TNFRSF21, TOP2B, TRIM2, TRIM61, TRNT1, TTF2, TXNDC12, UBA3, UBAP2L, UBE2E2, UBE3D, UCHL5, UPRT, UQCC5, USP28, VPS35, WDR47, WDR77, WDR89, YEATS4, YWHAG, ZFP69, ZMPSTE24, ZNF174, ZNF253, ZNF485, ZNF587, ZNF644, ZNF738, ZNF770, ZNF83, ZRANB3, ZYG11B

Column: 41467_2019_12713_MOESM6_ESM.xlsx-flat_sets_of_top_genes-Unnamed_50
Caption: GE dataset of human DLBCL samples available at time of this analysis with 498 patients**3**  Supplementary Data 3
Genes (115): ACTN4, ADAMDEC1, ADCY10, AICDA, AIM2, ANO10, AP2B1, ASB2, ATP12A, ATP6V0E1, ATXN1, BASP1, BATF, CCL5, CD40, CD74, CDK2, CFLAR, CIITA, COL8A2, CTBP2, CTPS2, CYBB, DEDD, DOCK8, DUSP2, EEF1A1, ELL2, ENPP3, ERCC6L2, EZH1, F5, FCMR, FMNL3, FOXP1, FYB1, GABBR1, GALNT2, GBP2, GBP3, GMDS, GNG10, GZMK, HAUS5, HLA-A, HLA-C, HLA-DOA, HLA-E, HLA-F, HLA-G, IL21R, IL2RB, IL2RG, INPP5D, INPP5F, ITGAL, ITPR1, JAK3, JUND, L3MBTL4, LAT, LCP2, LST1, LUZP1, LYG1, MACF1, MAP4K4, MDFIC, MICAL1, MS4A1, MYH2, MYL1, MYL6, MYO1F, NKAIN3, NOD2, NOS3, OTUD5, PARVG, PBX4, PDE7A, PHACTR2, PHF1, PIM1, PIM2, PPP1R16B, PRKD3, PTPDC1, RAB8B, RASAL3, RC3H1, RHOH, RNASEK, SH3BP5, SLC22A13, SLC60A2, SLC8A1, SMAP2, SPATA13, ST3GAL1, STAT2, STK17A, TP63, TPST2, TRAF3IP3, TSPAN5, WARS1, WWC3, ZBTB37, ZFAND5, ZFP36L1, ZFP62, ZMAT3, ZNF827, ZYX

Column: 41467_2019_12713_MOESM6_ESM.xlsx-flat_sets_of_top_genes-Unnamed_51
Caption: GE dataset of human DLBCL samples available at time of this analysis with 498 patients**3**  Supplementary Data 3
Genes (209): ADD1, ADI1, ADIPOR1, AGO4, AHCYL1, AIDA, ALG3, ANGPT2, ANKRD36B, ARAP2, ARL13B, ARPP19, AS3MT, ASTE1, ATF6, BAGE4, BAZ1B, BKGD, BLTP1, BNIP2, BTBD7, BTD, C1orf50, CBLB, CBX4, CCPG1, CD47, CKLF, CLCC1, CLCN5, COA3, COL4A1, CP, CPEB4, CSNK1A1, CT45A3, CTBS, DCUN1D1, DDX3Y, DDX42, DVL3, EPG5, EPOR, EPPK1, ERAL1, ETS1, EXOC5, EZH1, FBF1, FLI1, FOXH1, FPGT, FYTTD1, GAK, GANAB, GLG1, GNA11, GOLT1B, GSK3B, GTF3C1, GUCY1A1, HACD3, HDGF, HELB, HERC1, HEXIM1, HMGB3, HMMR, HSD3B7, HYCC2, IL11RA, ING2, ITCH, KCNRG, KDELR1, KIR2DL2, KIR2DL4, KIR2DS1, KIR2DS5, KIR3DL1, KIR3DL2, KIR3DL3, KLHDC1, KLRC1, KRTCAP2, LATS2, LGALS8, LIN7C, LMBRD2, LRRFIP1, LUZP1, MCL1, METTL13, MEX3C, MLXIP, MRI1, MRPS22, MRPS23, MSANTD2, MTSS1, MYCBP, MYCBP2, NKAPD1, NUFIP2, OPA1, PATL1, PDS5A, PELO, PGK1, PICALM, PIGK, PKN2, PLP2, POLR1D, PON2, PPDPF, PREX1, PRKAA1, PROSER3, PSEN1, PSMB4, PTP4A1, PTPN12, PURB, RAB18, RAB40C, RAB4B, RBM12, RBM39, RBM48, REXO2, RFLNB, RIF1, RIOX1, RIPOR1, RNF141, RSF1, SCCPDH, SCLY, SCYL3, SDHAF4, SF3A2, SH3GLB1, SHFL, SIK3, SLC11A2, SLC12A6, SLC2A1, SLC48A1, SMCR8, SNX1, SOCS5, SOS1, SP140L, SPIC, SPP1, SRBD1, SRSF11, STARD3NL, STAU1, STOML1, STRADB, SUCLG2, SUZ12, SVIP, SYCP3, TASOR, TENT2, TET2, TMEM151B, TMEM161B, TMEM184C, TMEM33, TMEM80, TMPRSS3, TNFRSF1B, TNKS2, TOR1AIP1, TRIM4, TUT7, UBLCP1, USF3, USP28, USP32, USP4, USP42, USP45, VPS13C, VPS37A, VPS41, XPO4, YME1L1, YTHDF2, ZBTB21, ZC3H3, ZFP90, ZFYVE21, ZNF12, ZNF148, ZNF175, ZNF224, ZNF280D, ZNF302, ZNF319, ZNF652, ZNF688, ZNF805, ZNF836, ZXDC
